Paper: PMC6036172
Gene lists read by software from the paper's tables and supplementary files (Rummagene). Names were converted to human gene symbols, whatever the organism studied; row order is not kept.

Column: Table_3.DOCX-0-Target
Caption: using Primer 5.0 software (PREMIER Biosoft International, Palo Alto, CA, United States) (Supplementary Table **S3**)  Click here for additional data file
Genes (5): TLR1, TLR2, TLR3, TLR4, TLR5
